Paper: PMC11546068
Source: Rummagene, which extracts columns of genes from supplementary tables. Genes are given as human symbols even where the study used another organism, and not in the table's order.

Column: ijms-25-11659.nxml-Table_1-Gene_Set_Analyze
Genes (5): C6, C2, C7, C3, C5

Column: ijms-25-11659.nxml-Table_2-C5
Genes (20): DSG2, SCN2B, KCND3, PTPRO, SNCA, PDE4B, KCNH2, KCNJ2, TRPC6, ITGB1, ADORA1, CACNB2, CACNA1D, GJA5, KCNJ3, NPHS1, DLG1, ADORA2A, ATP1A2, GRIK2

Column: ijms-25-11659.nxml-Table_2-Unnamed_2
Genes (20): AOPEP, RIPOR2, NXN, ADARB1, LIMK2, GIMAP4, CDHR5, ANXA1, LDB2, CAMK1D, IL18BP, RBP4, ACADL, ARRB1, ACVR1B, HEBP2, MRC2, NCAM1, ADGRE5, ABCD3

Column: ijms-25-11659.nxml-Table_3-C5
Genes (11): MAPKAPK5, RPL26, MTIF2, TGFB2, RPL39, RPS19, FASTKD3, RPL35, EEF2K, RPL27, MOV10

Column: ijms-25-11659.nxml-Table_3-Unnamed_2
Genes (11): PFDN5, MOV10, EEF2K, RPL6, SNRPD2, SLC12A4, RAD52, MARCKS, RPL39, MYO9A, PABPC3

Column: ijms-25-11659.nxml-Table_4-Gene
Genes (17): CAV3, SRPK2, ATP2C2, SERPINA4, HSP90AA1, ACHE, EXOC3L4, SYN2, UBXN2B, SLC6A11, TRIP11, DSTYK, PIK3CG, NFASC, SERPINA12, NUDT14, LAMB1
